Gene lists read by software from the paper's tables and supplementary files (Rummagene). Names were converted to human gene symbols, whatever the organism studied; row order is not kept.

Genes (94): ACSL1, ADAM29, AIF1, ANAPC7, AP4B1, APEH, APH1A, APOBEC3A, ARFGAP2, ATG16L1, BCL2L11, BIN1, CCDC97, CDK10, CFL1, CLU, COMMD7, CTSH, DCAKD, DDX59, DIDO1, EEFSEC, EFEMP2, EFNA1, FADS2, FADS3, FDX2, FES, GBA1, GGNBP2, GNB2, GPR137, HLA-B, HLA-DRB5, HSD17B12, IFITM1, IFITM2, IKZF1, IL18RAP, IRF5, LST1, M6PR, MAFF, MAN2A2, MED22, MICA, MLLT10, MRPL38, MTX1, MYEOV, NAA38, NCF2, NDFIP1, NPPA, NUP88, NUPR1, OCEL1, OGDH, OSGEP, PANX1, PEX13, PLCD3, PLGRKT, PPP1R14A, PSMC3, PUSL1, RAB29, RASIP1, RETREG3, RNASET2, SCAMP3, SDF4, SF3A3, SGF29, SHC1, SMARCE1, SPATS2L, SPINT2, SPRED2, SRRT, STAT6, STN1, STX6, SULT1A1, SULT1A2, TNFRSF14, TNFRSF6B, TP53INP1, TRMT112, TUFM, XBP1, ZBTB38, ZDHHC1, ZNF300
Column: 41467_2026_76741_MOESM3_ESM.xlsx-Supp_D6-Unnamed_10

Genes (445): ABI2, ABR, ACD, ACOT1, ADORA2B, AKR1A1, ALDOA, ALDOC, ALKBH2, AMDHD2, AMT, ANAPC7, AP4B1, APH1A, APIP, APOBEC3G, ARFGAP2, ARHGDIB, ARID5B, ARL16, ARL3, ARL6IP4, ATP5MC1, ATP5PF, ATXN2L, AURKAIP1, B3GAT3, B4GALT3, BACC1, BANF1, BBLN, BCL2L11, BIRC2, BOLA1, BRMS1L, BZW1, C12orf57, C19orf33, C1QB, C1QL1, C1orf54, CA12, CABIN1, CACNB1, CAMK2G, CASC3, CAST, CASTOR1, CBS, CBX6, CCDC92, CCND3, CCNH, CCT3, CD5L, CDC27, CDC5L, CDK10, CDK11A, CDK11B, CDK12, CDK4, CDK5RAP3, CELF3, CENATAC, CERS2, CFL1, CFLAR, CHMP1A, CHMP6, CHRNB1, CHTOP, CIB1, CIMAP1B, CISD2, CLDN15, CLDN7, CLK1, CMTR1, COASY, COMMD4, COMMD7, COPA, COPG1, COPS7A, CPED1, CPSF7, CRACR2B, CREB1, CRYAB, CSDC2, CTDSP1, CTSA, CTSB, CTSC, CTSF, CTSK, CXCR2, CYREN, DAGLB, DBNDD2, DBP, DCAF6, DDX59, DEMA1, DGUOK, DHCR7, DHX30, DHX40, DIDO1, DNAJA4, DNAJB2, DNAJC15, DNAJC9, DUSP26, DUT, DYNLT2B, ECHDC2, EEFSEC, EFNA1, EGR2, EIF2B2, EIF2B5, EIF2S1, EIF3C, EMP2, ENOSF1, ENTREP3, ESYT3, F2RL3, FAM177A1, FCGRT, FCHSD2, FDX2, FGF10, FILIP1L, FKBP2, FMC1, FMC1-LUC7L2, FPGS, GABARAP, GBA1, GCA, GGCX, GGNBP2, GHDC, GM2A, GNB2, GOLPH3L, GOLT1B, GPBAR1, GPI, GPR137, GPR88, GPX1, GSTM2, HADH, HDLBP, HES4, HIBADH, HIBCH, HINT2, HMGN2, HNRNPR, HNRNPUL1, HOXA7, HSPB7, HSPE1, IAH1, IFI30, IFITM1, IFITM2, IFNAR1, IFT46, IL10RB, IL1R1, IL1R2, IL4I1, ILF3, IQGAP1, IRAG1, IRF3, ITSN1, JAGN1, JAML, KCNIP2, KCNK2, KCNN4, KIAA0319L, KLC2, KRABD5, KXD1, LARS1, LCN6, LEMD2, LEPR, LGALS8, LHFPL6, LIAS, LILRB1, LIMA1, LOC730098, LTBR, LURAP1, MAFF, MAN2A2, MAP2K5, MAPRE2, MATCAP1, MDH1, MDK, ME2, MECR, MEIS3, METTL23, MFSD6, MGLL, MICAL1, MINDY1, MORF4L1, MRPL18, MRPL21, MRPL4, MRPS30, MRTO4, MSL1, MTX1, MTX2, MUS81, MUSTN1, MYC, MYEOV, MYL12B, MYO15B, MYO1B, NAA38, NAPA, NARF, NASP, NAT14, NCBP1, NDUFAF2, NDUFAF3, NEBL, NFKBID, NGRN, NMI, NOTCH2NLA, NR2C2AP, NSUN4, NUCB1, NUP62, NUP88, NUPR1, NUSAP1, NUTF2, OCIAD1, OGFOD2, OSGEP, OXCT1, PAMR1, PANK2, PANX1, PC, PCDHGC3, PCNX3, PCYT2, PDLIM4, PEX13, PHYHD1, PI16, PIK3R3, PILRA, PIP4K2C, PLA2G4B, PLBD1, PLXDC2, PMVK, PNPLA6, POLR1H, POLR2L, POLR3H, POP7, PPA2, PPARD, PPID, PPIL3, PPP1R14A, PPP2R1B, PPP2R3C, PPP4R3B, PRKAR1A, PRMT1, PRORP, PRRG4, PSMC2, PSME1, PSMG1, PTGES3, PTP4A2, PTPN1, PTPN11, PVR, RAC2, RAD51C, RARRES2, RASIP1, RBM42, RCN3, RELA, RHBDD2, RIC8A, RITA1, RNASE1, RNASET2, RNF4, RNF7, RNF8, RPA1, RPA2, RPAIN, RTEL1, RTN4, RUSC2, S100A13, SACM1L, SBDS, SCAMP3, SCD, SCNM1, SCP2, SDF4, SEC13, SEC23A, SEC24A, SEC31A, SECISBP2, SELENOM, SEMA3B, SEPTIN2, SEPTIN8, SETD9, SEZ6L2, SF3A3, SFXN3, SGF29, SH3BP1, SH3YL1, SHC1, SHE, SHISA5, SLC20A2, SLC22A4, SLC25A17, SLC25A37, SLC27A3, SLC35B1, SMAD2, SMARCE1, SMIM11, SMIM19, SMIM5, SNRPC, SNU13, SPARCL1, SPART, SPINT2, SREBF1, SRRT, SRSF4, SSU72, ST7L, STAT3, STAT6, STAU1, STMN3, STN1, STX1B, SULT1A1, SULT1A2, TAF11, TAF12, TAF6, TAGLN, TBC1D2, TBCE, TBX5, TCP1, TCTN1, TGDS, TGOLN2, THAP4, THEM6, TIA1, TIMM10, TMBIM1, TMED1, TMEM129, TMEM176B, TMEM204, TMEM219, TMEM266, TMEM33, TMEM80, TMEM9B, TNFSF13, TOB2, TOMM20, TOMM70, TP53, TRAM1, TREX1, TRMT112, TSTD2, TUBGCP5, TUFM, TYW5, UBAC1, UBE2D3, UBXN11, UBXN4, UFC1, UGP2, VAMP1, VHL, VPS45, VSIG10L, VSTM2A, WARS1, WASHC2C, WBP1L, WDR12, WDR18, WDR6, WWTR1, YIPF2, YWHAB, YY1AP1, ZBTB11, ZDHHC1, ZMAT5, ZNF146, ZNF428, ZNF503, ZNF655
Column: 41467_2026_76741_MOESM3_ESM.xlsx-Supp_D7-Unnamed_7

Paper: PMC13586314
